Paper: PMC3804624
Source: Rummagene, which extracts columns of genes from supplementary tables. Genes are given as human symbols even where the study used another organism, and not in the table's order.

Column: pone.0077784.s002.xlsx-Sheet1-Table_S2
Caption: most abundant transcripts in hESC-, hF- and hA-VCMs were examined by Gene Ontology analysis (**Table S2**)  The top 200 most abundant genes in hESC-VCMs, hF-VCMs and hA-VCMs. Fold changes relative to hESC are shown. (XLSX)  Click here for additional data file
Genes (187): ACTA2 ACTB ACTC1 ACTG1 AMY1C ANXA2 ATP2A2 ATP5F1A ATP5F1B ATP5F1E B2M BAMBI CALM2 CCL2 CCN2 CCND1 CCNI CD81 CDH2 CDKN1A COL1A1 COL1A2 COL3A1 COL4A1 COX4I1 COX5A COX6C COX7A2 COX7C COX8A COXFA4 CST3 CXCL8 DDX5 DPYSL3 DYNLL1 EEF1A1 EEF1G EEF2 EIF1 EIF3E EIF4A1 EIF4A2 EIF4G2 ENO1 F2R FARSB FAU FBN2 FHL2 FLNC FSCN1 FTL GADD45A GAPDH GNAS GPX4 GSTP1 H3-3A HINT1 HLA-A HSPA8 HSPB1 HSPB7 IFI27 IFI6 IFITM1 IFITM2 IFITM3 IGFBP7 JUND KRT18 LAIR1 LAPTM4B LDHA LGALS1 LILRB3 MDH1 MIF MLLT11 MORF4L2 MSH3 MTCH1 MX1 MYH10 MYH6 MYH7 MYH9 MYL2 MYL4 MYL6 MYL7 NACA NDUFA1 NDUFB8 NDUFS5 NPC2 NPM1 NPPA NPPB OAZ1 ORC6 PAM PDLIM3 PFN1 PPP1R15A RACK1 ROCK2 RPL10A RPL11 RPL12 RPL17 RPL18 RPL18A RPL19 RPL24 RPL27 RPL27A RPL3 RPL30 RPL35 RPL35A RPL36AL RPL37A RPL38 RPL39 RPL41 RPL6 RPL8 RPL9 RPLP1 RPLP2 RPS10 RPS11 RPS12 RPS13 RPS14 RPS15A RPS16 RPS17 RPS18 RPS19 RPS2 RPS20 RPS25 RPS27 RPS27A RPS27L RPS29 RPS3A RPS5 RPS6 RPSA S100A10 SAT1 SEC61G SERF2 SERPINE1 SERPINE2 SLC25A4 SLC25A5 SLC2A3 SPARC SRP14 TAGLN TBCA TGFBI THBS1 TIMP1 TMSB10 TNNC1 TOMM7 TPI1 TPM1 TPM2 TPT1 TUBA1A TUBA1B TUBA1C TXN UBA52 UBB UBC UQCRFS1 VIM YBX3 YWHAQ

Column: pone.0077784.s002.xlsx-Sheet1-Unnamed_3
Genes (186): ACAT1 ACTA1 ACTA2 ACTC1 ACTG1 ALDOC ALKBH5 ATP2A2 ATP5F1A ATP5F1B ATP5F1C ATP5F1E ATP5PD ATP5PF ATP5PO BNIP3 CALM2 CALM3 CAP2 CASQ2 CCNI CD81 CDH2 CHCHD2 CKM CKMT2 COL3A1 COL4A1 COX4I1 COX5A COX5B COX6B1 COX6C COX7A1 COX7A2 COX7C COX8A COXFA4 CRYAB CYC1 DYNLL1 EEF1A1 EEF1A2 EEF1G EEF2 EIF3E EIF4A2 F2R FARSB FAU FHL2 FLNC FOS GAPDH H3-3A HBA1 HBA2 HBG1 HBG2 HINT1 HNRNPA2B1 HSPA1A HSPB1 HSPB3 HSPB7 IRX3 JUN JUND LAIR1 LAMC1 LAPTM4B LDHA LDHB MB MDH1 MDH2 MGST3 MIF MSH3 MTCH1 MYBPC3 MYH7 MYL2 MYL3 MYL4 MYL6 MYL7 MYOM1 NACA NCOA4 NDUFA1 NDUFB2 NDUFB5 NDUFB8 NDUFS5 NOP53 NPC2 NPPA NUCB1 OAZ1 ORC6 PAM PCLAF PPP1R3C RACK1 RBPMS2 RHOQ ROCK2 RPL10A RPL11 RPL12 RPL17 RPL18 RPL18A RPL19 RPL21 RPL24 RPL26 RPL27 RPL27A RPL3 RPL30 RPL31 RPL35 RPL35A RPL37A RPL38 RPL39 RPL4 RPL41 RPL5 RPL6 RPL8 RPL9 RPLP1 RPLP2 RPS10 RPS11 RPS12 RPS13 RPS14 RPS15A RPS16 RPS17 RPS18 RPS19 RPS2 RPS20 RPS25 RPS27 RPS27A RPS28 RPS29 RPS3 RPS3A RPS4X RPS5 RPS6 RPSA SLC25A4 SLC25A5 SMYD1 SOD1 SRL SRP14 TMSB10 TNNC1 TNNI3 TNNT2 TOMM7 TPI1 TPM1 TPT1 TSPAN9 TUBA1A TUBA1B TUBA1C UBA52 UBB UBC UQCRFS1 VDAC3 VIM YBX1 YBX3 YWHAQ

Column: pone.0077784.s002.xlsx-Sheet1-Unnamed_6
Genes (189): ACAT1 ACTA1 ACTC1 AKR1D1 ALKBH5 APOD ATP2A2 ATP5F1A ATP5F1B ATP5F1C ATP5F1E ATP5PD ATP5PF ATP5PO AURKAIP1 BSG CALM2 CASQ2 CCNI CCR6 CD81 CDH2 CHCHD2 CKM CKMT2 CMYA5 COX4I1 COX5A COX5B COX6B1 COX6C COX7A1 COX7A2 COX7B COX7C COX8A COXFA4 CRYAB CST3 CYC1 DECR1 DES DUSP3 ECH1 EEF1A1 EEF1A2 EEF2 EIF3E EIF4A2 ENO3 F2R FARSB FAU FHL2 FLNC FTL GAPDH GHITM GOT1 GOT2 GPD1L GPX3 H3-3A HBA1 HBB HRC HSPA1A HSPA1B HSPB1 HSPB3 HSPB6 HSPB7 IDH2 IFITM3 IL18 JUND LAIR1 LDHB LGALS1 LILRB3 MB MDH1 MDH2 MFGE8 MGP MGST3 MSH3 MSRB2 MT1X MYBPC3 MYH6 MYH7 MYL2 MYL3 MYL6 MYL7 MYOM1 MYOM2 NACA NCOA4 NDUFA1 NDUFA3 NDUFA8 NDUFAB1 NDUFB10 NDUFB2 NDUFB5 NDUFB8 NDUFS5 NDUFS8 NMRK2 NPPA NPPB NUCB1 OAZ1 ORC6 PAM PCLAF PDCD7 PDE4C PDK4 PSAP PTGDS RACK1 RBPMS2 RHOQ ROCK2 RPL10A RPL11 RPL18 RPL18A RPL19 RPL24 RPL27 RPL27A RPL3 RPL35 RPL35A RPL38 RPL39 RPL41 RPL5 RPL6 RPLP1 RPLP2 RPS10 RPS11 RPS12 RPS14 RPS16 RPS17 RPS18 RPS19 RPS2 RPS20 RPS25 RPS27 RPS27A RPS28 RPS29 RPS3A RPS6 SLC25A3 SLC25A4 SOD1 SPARCL1 SRL SRP14 SYNPO2L TCAP TIMP1 TMSB10 TNNC1 TNNI3 TNNT2 TOMM7 TPM1 TPT1 TSPAN9 TUBA1B UBA52 UBB UBC UQCRFS1 VDAC3 VWF WBP2 YBX3 ZNF486

Column: pone.0077784.s004.docx-0-Symbol
Caption: cardiac TFs across the four groups of sample, hESCs, hESC-VCMs, hF-VCMs and hA-VCMs (Methods, **Table S4**)  Genes co-expressed with 17 TFs. ‘17TF-merged’ indicates the number of TFs that co-expressed with any particular gene. ‘5TF-merged’ shows the number of TFs from within the core 5 TFs (ie GATA4, HAND1, NKX2.5, PPARGC1A and TCF8, highlighted in bold) that co-expressed with any particular gene. ‘% core TF’ is the proportion of TFs (out of the total 17 TFs) that belong to the core cluster of 5 TFs. For instance, LAMA4 co-expressed with 8 TFs, ie ‘17TF-merged’ is 8. It co-expressed with all 5 of the core TFs (GATA4, HAND1, NKX2.5, PPARGC1A and TCF8) ie ‘5TF-merged’ is 5. ‘% core TF’ is 5 out of 8 ie 63%. Only genes that co-expressed with 4 or 5 of the 5 core TFs are shown. (DOCX)  Click here for additional data file
Genes (83): ABCB4 ADCY6 ALPK2 APOBEC2 ARHGAP24 ATXN1 BCAP29 BIVM CAMK2D CAP2 COMMD3 CORO6 CRIP2 CSRP3 EFEMP2 FHL2 FHOD3 GHR GNS GP1BB GSTK1 GUCY1A1 GYPC H2BC21 HAND1 HSPB2 HSPB3 HSPB7 IGFBP5 INPP4B INPP5A KLF2 LAMA4 LGALS8 MAP3K20 MEIS1 MICAL2 MOAP1 MSRB3 MXRA7 MYBPC3 MYH7 MYL2 MYL9 MYOM1 NCAM1 NEBL NKX2-5 NRP1 OXR1 PAM PJA2 PKP2 PLN POPDC2 PPP1R14C PPP1R3C PRKAA1 PRKAG2 PRNP RASGRP3 RBM20 RBM24 RCOR3 RNF103 RRAD SCMH1 SIPA1L2 SMARCD3 SMPX SMYD1 SMYD2 SORBS2 SVIL TCEA3 TENT5A TMOD1 TNNC1 TNNT2 TPM1 TRIM55 UNC45B ZMYND11

Column: pone.0077784.nxml--Gene
Caption: all 27 genes for binding sites of 4 TFs (GATA4, HAND1, NKX2-5 and TCF8) (**Table 4**)  Promoter analysis.The number below each TF indicates the number of putative binding sites in the region 1000bp up- and 300bp down-stream of any given geneACTC1CAMK2ACAMK2DCSRP3FHL2GATA4HAND1KLF2LAMA4MYBPC3MYH7MYL2MYL3MYL9MYOM1NKX2-5PLNPPARGC1APRKAA1PRKAG2SMPXTMOD1TNNC1TNNT2TPM1ZEB1ZMYND11
Genes (27): ACTC1 CAMK2A CAMK2D CSRP3 FHL2 GATA4 HAND1 KLF2 LAMA4 MYBPC3 MYH7 MYL2 MYL3 MYL9 MYOM1 NKX2-5 PLN PPARGC1A PRKAA1 PRKAG2 SMPX TMOD1 TNNC1 TNNT2 TPM1 ZEB1 ZMYND11

Column: pone.0077784.s005.xlsx-promoter_up1000-down300pb-Table_S5
Caption: genes for binding sites of 4 TFs (GATA4, HAND1, NKX2-5 and TCF8) (Table 4, **Table S5**)  Promoter analysis of GATA4, NKX2.5, HAND1 and TCF8. (XLSX)  Click here for additional data file
Genes (26): ACTC1 CAMK2A CAMK2D CSRP3 FHL2 HAND1 KLF2 LAMA4 MYBPC3 MYH7 MYL2 MYL3 MYL9 MYOM1 NKX2-5 PLN PPARGC1A PRKAA1 PRKAG2 SMPX TMOD1 TNNC1 TNNT2 TPM1 ZEB1 ZMYND11
